Gene lists read by software from the paper's tables and supplementary files (Rummagene). Names were converted to human gene symbols, whatever the organism studied; row order is not kept.

Genes (2081): PLXND1, CLSTN1, SCG5, MDGA1, CHGA, MAT2B, IRGQ, TPD52, TPST1, HTRA1, MERTK, LGI2, CUEDC2, VNN1, PODXL, HSPA5, MAN2A2, GPD1, MGAT4A, XYLT2, SLITRK5, CFH, RBBP9, PLTP, LYVE1, TLL1, NTRK3, THSD4, NSG1, F7, ACTN4, THBS4, MMP14, LILRB1, ASL, FSTL1, GLB1L, H2AC20, OMG, PAM, HLA-DMA, VAT1, ATRNL1, ITM2B, GLIPR2, KRT5, RAB10, CTSH, KNG1, CKMT1A, LRFN2, DNM1, LGALS3, AAMDC, CALB1, SHISA7, EDNRB, TPM1, ACP6, DDR1, NUDT5, B4GAT1, TXNL1, TPM4, GLG1, IGF2R, GALNT11, NOTCH1, AJAP1, IL1RAPL1, KLK7, MAN1B1, UBA1, TF, DUSP3, OMD, STIM1, NXPH4, PRNP, FETUB, TRIL, WNT4, PCDH1, C1RL, MGAT5, RNASE1, S100A1, ADAMTSL3, TIMP2, DMTN, PTPRR, FAT1, NTM, F13B, CRP, RETREG1, SPRING1, LYPD6B, MPST, ITGAM, GSR, COCH, CPQ, BCHE, LYNX1, FCN2, INHBA, C5, IFNAR2, TPD52L2, VWC2, SERPINA4, SEMA3A, DSC2, CELSR2, WSCD1, ERP44, PKDCC, PLBD2, RCN3, APOL1, SRPX2, MFAP5, C7, GNRH1, SYT11, EXTL2, CDH15, PHB2, STAU1, C16orf89, ASTN1, ATP1A3, HAVCR2, S1PR1, ENPP6, CA10, TAFA4, CHI3L2, TPM2, OLFML3, HAPLN4, FLRT2, ATP6AP2, GOT1, TNFRSF8, LDLRAD2, NICOL1, RTBDN, ARHGDIA, ENOPH1, EPHA7, RAB6B, DDAH2, OLR1, CRELD1, PCDH8, NID1, GPNMB, CDH5, GRB2, COL26A1, SERPINE2, DRAXIN, BPNT1, PIK3IP1, ST6GAL2, IFNAR1, CAT, PXYLP1, NSF, SPESP1, LSR, LTF, PLXNB1, ZNF511-PRAP1, HNRNPK, EPHB6, CCDC134, DISP3, HBG1, MCFD2, EVL, ADAMTSL2, TFRC, S100A13, NPTX1, A1BG, SLC39A10, HAPLN2, HLA-DRB3, ADGRL1, PGK1, TAFA1, ESM1, UQCC4, COL19A1, COLEC11, OLFML2B, CANT1, FN1, GPC4, CRYAA, CSMD1, SERINC1, COL6A2, EIF4B, MPI, CNTN1, NRN1L, FKBP1A, PLXNC1, TENM4, KRT81, H2BC21, ADAMTS2, BOLA2, BMP5, UFD1, APOA4, STX1A, APOC2, HAGH, ADAMTS3, ENPP2, PGLYRP2, CNR1, SLC38A10, NPTXR, ITM2C, ORM2, SIRPA, CPXM2, FLRT1, HHIP, SELL, FBLN7, HEPH, GSTP1, WFDC2, SERPINI1, B4GALT2, B4GALT4, RNF130, RAB1A, GOLIM4, CAMK2A, SERPINF1, SLPI, LSP1, STX6, LAP3, PCDHGA9, CAPN1, PAMR1, SHISA4, COMP, CTSL, DDRGK1, QPCTL, CADM2, EGFR, PTPRF, ERAP2, LAMTOR2, FGL2, FURIN, CDH10, ACTG2, INHBB, CPXM1, RPN2, VWC2L, CDH18, EXT2, F12, MIA, LIPA, SIGLEC9, APOC3, ANXA1, MINPP1, LTBP4, FTH1, VGF, PENK, PCDHB15, KRT16, CCN2, EFNB1, ENPP5, BPGM, LRIG1, DYNLRB1, ADAM28, CLEC7A, SHH, NID2, CAMK2B, VLDLR, ADA2, ST8SIA3, LILRA2, PDGFD, SEMA3G, OBP2A, CPLX1, CZIB, C11orf87, FHL1, CILP, ESD, ALDH1A1, SERPINB6, HSPA4, PROS1, LRG1, GLDN, CSPG5, VASN, FAP, NCSTN, GLB1, ILDR2, C6, CLN5, ERBB3, CNTN5, PDIA4, NELL1, CACHD1, FBXO2, EFEMP1, CBR3, PGRMC1, MAN2A1, HLA-DRA, VSTM2B, CCER2, TIE1, PTGDS, TAC3, UBQLN2, CHPF2, GXYLT1, SIGLEC14, ABHD14B, RNASET2, AHSG, BST2, GAP43, TAFA5, ECM2, EIF2AK3, CNTNAP5, HSPA2, EFNA1, PBXIP1, CIRBP, SUSD6, PCDH17, IGSF21, LAMC3, ADAM22, TGFB2, KRT10, SEZ6L2, PODXL2, PRG2, BCAS1, FCGR3B, MAN2B2, PTPRN, P4HB, PLXNA3, AXL, HEPACAM, LSAMP, TMED7-TICAM2, FAM234B, MDH1, HK1, LBP, ATIC, LAMA4, CD81, CTRB1, UBE2L3, ACTR3, CNDP1, UBE2V2, EZR, AKAP5, HEG1, ST3GAL6, EDN3, DKK3, MMP15, CFHR3, POSTN, KLK11, NMB, SRGN, MET, CA11, HRG, C1QB, SDK1, PNOC, APLP2, FSTL3, CD99, IDH1, CHST3, RPS5, ICAM2, MFAP4, CFP, FLT4, GALNT18, HSP90AA1, NDRG1, TSR2, CD5L, ATOX1, GPI, SERPING1, TGFBI, CA12, TAGLN2, LFNG, ROBO2, LCN2, SNED1, SCAMP1, DLD, CP, YWHAQ, ENTPD4, TCN2, ITGB1, ADAM23, UNC5A, PDYN, TNFRSF1B, C1QC, HCN1, H3-3A, PTHLH, PGP, SSC5D, COL1A2, NEFL, SEMA7A, TAGLN, MXRA7, CCN5, LPA, BAX, CFHR4, TUBB4B, QDPR, FIS1, MMRN2, SLIT1, FABP5, COL4A2, DCBLD1, PSMB3, IGFBP1, JPT1, WFDC1, SDC1, ENDOD1, RAB2B, NHERF1, NFASC, CCT2, FSCN1, SYT2, PEA15, CPB2, FAT2, CAPG, ABCA2, TPP1, MYH11, CHST1, GAS6, AVP, USP5, C1orf21, CDH11, MGAT1, GALNT1, TPBG, KRT9, PTPRN2, SIRPB1, TNFSF12, PEDS1-UBE2V1, CALU, TUBA1B, HLA-DQA1, AIF1, ATP1A2, HSP90B1, CTSA, DDR2, ADAM9, HSPE1, NCAM2, PFDN5, CLDND1, FAH, CSF1, SUGT1, GPR37L1, DLST, SARAF, SLITRK6, HDHD2, FJX1, RAD23A, CFL2, LILRB4, NAGPA, NRXN1, NTRK2, DSC1, C4BPB, CFD, MGRN1, SKP1, BAMBI, SLC3A2, EFNB2, ADGRA3, TXNRD1, VEGFC, ARMH4, GALNT10, B3GNT2, RTN4RL1, PPP5C, FAM171A1, APOB, KIAA0319, PCSK5, MANSC1, FUT8, MANBA, FABP7, ATP1A1, HPCAL4, KIRREL3, TOR2A, RPLP2, LEPR, NPNT, CBLN3, PLEKHB2, ITFG1, SLC12A5, PALM, NLGN2, SORCS1, FGA, CD93, WNT6, MXRA5, NDST1, EFEMP2, TIMP1, SIAE, CBR1, GGH, DNASE2, ADAMTS4, LMAN1, COL11A1, ADGRB1, NRCAM, ACP1, ERAP1, CUTA, PACSIN1, CD99L2, SDK2, BDNF, GNAI2, LINGO2, SEMA3F, DCHS1, CAMK2D, TBCB, THBS2, CD33, CLUL1, COL3A1, PCDHB16, PRRT3, CORO1A, OLFML2A, MYL6, GNS, RDX, OXR1, IGF1, SUMF2, FOLR2, RARRES1, GFRA1, ASPH, FAM20B, EMILIN1, SLITRK2, NEFH, GALNS, PI16, MGP, RAP1B, ADAMDEC1, MMP16, CDH6, IMPA1, NGFR, LEFTY2, EPHA10, GALNT15, CLEC14A, C1GALT1, ACTN1, BCAM, TMX3, NIF3L1, SH3BGRL2, SLC8A2, GALNT7, MYDGF, IDUA, ARL8B, EEF1A1, MAN1A2, CRYM, FAM177A1, CHSY3, LTBP2, UNC5B, LAMP2, GORASP2, NPDC1, PCDH7, CTSW, POFUT2, KRT6A, SFTPD, XYLT1, RNF112, TIMP3, CD300A, TXNDC5, CEND1, PCSK1, C4B, PTPRM, TFPI, MAN2B1, CBLN4, DHH, CADM4, NECTIN1, CRISP3, VTN, YIPF3, CRIM1, EGFL8, SORL1, MOGS, SLC12A2, SDCBP, HBA1, PCDHA4, F9, ADGRG1, DDAH1, CTSO, ABAT, FOLR1, OLFML1, DPP7, GPC1, SBSN, PVR, SEMA4B, TALDO1, ACP2, ADGRF5, GNB1, MATN2, BIN1, H6PD, EPHA4, HSPA8, SORCS2, SECTM1, PTPRT, NAGLU, MST1, IGSF8, S100A6, ABHD14A, FAM20C, CCN3, EXTL1, CA14, GM2A, PLA2G7, FAM241B, UXS1, KRT13, POMC, ITIH3, CPE, MAMDC2, CPB1, HSPA13, UBE2K, FMOD, IFI30, JAM2, MANF, ENPP4, TMEM59L, COPB2, ACTB, GNG12, PCDH19, RTN4R, PRDX5, HPRT1, CXCL16, APOC1, GLRX, MAN1A1, CBLN1, MCAM, BSCL2, MAP2K2, VWA1, PLA1A, SVEP1, ATP1B2, SLC4A1, BMP7, PLXNA1, SEMA4F, C1QA, ALDOA, IGFBP3, NME3, CST3, C17orf58, FIBCD1, MDGA2, EIF5A, BMP1, HEXB, CNTN3, GPR158, ATF6B, HLA-E, C1orf56, AHCY, ROBO4, NUTF2, IL1RAP, ITIH2, SH3BGRL3, CDH8, OAF, STMN1, ZP2, GABARAPL2, BRSK2, PTPRG, HLA-B, GPR37, SPINT1, KRT1, LOC102724023, APLP1, MAPRE1, HMCN1, SLC6A5, NDRG2, NDNF, CENPF, DPP10, CDH9, PON1, PCDHA11, AHNAK, FZD3, ERLEC1, LDHB, HSPA1B, LOXL1, ORM1, CD209, LUZP2, RNASE6, HLA-C, MIF, SDF4, CILP2, DNAJB2, MANEAL, ASPRV1, TMEM132B, CHPF, PCDHGC3, SFRP1, COL6A3, PLD3, SCUBE3, CHRD, GAS1, ARHGAP36, GLOD4, GRN, APOM, ATRN, MMRN1, CACNA2D2, CNTN6, NXPH1, ICAM1, GSTM2, F2, COTL1, CPAMD8, TYRO3, SCRN1, S100B, GRIA4, DYNLL2, COL28A1, STAB1, CTBS, RTN1, EMILIN3, QSOX2, JAM3, RNF167, SUMO2, IDS, LRRC4, ENSA, MOG, AHSA1, AKR1B1, HMBS, PCSK9, HMCN2, STX1B, SEMA3C, CANX, OTUB1, PLEKHB1, WDR1, THBS3, UNC5C, REEP1, DYNC1I2, ZNF648, CRK, PEBP4, PPP1CA, CLMP, ITGBL1, CALR, KIAA1549, GALNT13, ANGPTL4, SCN4B, KERA, LGALS1, NENF, NTNG2, LRFN5, CNPY3, IL6ST, EEF2, PEAR1, YME1L1, IGLON5, CRB2, LRRC4B, CFI, PCDH10, LDLRAD3, DAG1, MMP28, COL5A2, CTHRC1, TMEM132D, CST6, PCSK6, TXNDC12, ALCAM, NETO1, WFIKKN2, NCAN, APCS, NAPB, HLA-DRB5, UQCC3, PLXNB3, SEZ6, FBLN5, GGT5, FAM174A, GAPDH, MBTPS1, ALDOB, SQSTM1, TGFBR1, HSP90AB1, SERPINA7, CRHBP, AOC3, CALCA, OPTN, SPOCK1, PSMA2, ARHGDIB, ACO2, ACAN, TBCA, DPP6, SEMA3E, TENM2, NRSN2, CETP, CTSS, CXCL12, VWF, SMPDL3B, CSGALNACT1, ANTXR2, CYB5R3, MATN3, CCDC80, TGFB1, YWHAG, ADGRB3, SCUBE2, VAT1L, GFAP, NBL1, SERPINA6, PTPRS, ACYP1, PRCP, LAIR1, ANG, OS9, RTN4RL2, DNASE1L1, TBC1D10B, SELENOF, ACP5, ARPC5, FABP1, MOXD1, PRKAR1A, HP, GFUS, RCN1, UBL7, NEU1, MMP24, ITGA7, PDGFRB, LDHA, CFHR2, SCGB1A1, ADH1B, PDLIM5, NRP2, GJA1, MMP2, IGFBP6, KCTD12, IGFBP5, F11, B4GALT1, LHPP, SPON1, CA1, PCDHGC5, ACE, SLC6A1, AMPH, UBL3, THBS1, PCDH12, COL15A1, NPPC, GDF11, VASP, ADIRF, XPNPEP1, ERBB2, GAA, CCL14, EPDR1, PPIA, ANTXR1, LRP1, PCDHGB4, SHISA5, FAM3A, CDH2, FSTL5, NOTCH2NLC, LTA4H, DNAJC3, ICAM5, PRKAR1B, CDH13, YWHAB, GYG1, ADAMTSL4, THY1, PCP4, GBA1, TNFRSF6B, TXNDC17, SVIP, PEPD, AFM, FGFRL1, SLITRK4, SPRN, PTK7, TUBB, SERPINB1, GMFB, CSPG4, TAFA3, C1QTNF1, BTD, MSN, DIPK2B, OSMR, CALD1, ADGRG6, LAMTOR5, CAP1, EPCIP, HNRNPA1, CD59, ACVR1B, MTSS2, PTMA, CNTNAP2, PAPLN, MASP1, F3, GDI2, ISLR2, LRPAP1, DNPH1, CALY, LCP1, SNAP91, SEMA4D, CDC42EP4, CDKN1B, MTPN, ELFN2, GKN1, C8G, EPHA5, DSG2, TGOLN2, NUCB2, PCSK2, CD177, MDH2, PLA2G15, NPC1, PLG, SEMA4A, FTL, C3, SEMA5A, COL4A1, ENTPD6, DYNLL1, PCDHGB5, SYT7, IGLL1, PIANP, LRP11, SCN2A, IMPG2, ITM2A, GPLD1, CFL1, KIAA1549L, DPT, CREG1, ARSG, LAMA3, MARCO, NUCB1, H1-3, CHST12, QPCT, CNPY4, SAA2-SAA4, PLAUR, MMP19, FBN1, CRLF1, TNFSF13B, PYCARD, ACYP2, HACD3, RBP4, GALNT16, TNFSF12-TNFSF13, MEGF9, VMO1, IGSF1, CD8A, GP1BA, SERPINA5, TRHDE, ITGB4, PTN, STC1, MRC1, SCN2B, LUM, FREM2, CNTN4, PGAM1, CPA1, OSCAR, PRG4, PDIA3, MYRF, ANK1, CAMK2G, CNTNAP4, AQP4, SLC22A17, EFNA5, CLU, MIA3, RCN2, ACHE, IGDCC4, AP1B1, GDA, PNP, EIF4G3, VIM, PPM1L, LAMP5, SUSD2, APOD, CPLX2, CD46, NPC2, CMBL, SULF2, GANAB, BRINP1, TOM1L2, SELENOP, ADGRL2, DYNC1LI2, DPYSL2, RARRES2, PSMA5, VWA7, SERPINE1, C1GALT1C1, TGFBR2, HLA-A, PTPRJ, PFN1, GLO1, COL5A1, FKBP2, DSP, DCD, PROZ, ANXA5, SCARA3, CKB, COL1A1, RIDA, ANPEP, OXSR1, TMEM25, CDC42, LRTM2, CNDP2, PDCD1LG2, CHL1, PON2, RPN1, CST1, SLITRK1, FABP3, POLR2M, SEMA6C, NOTCH3, H2AC1, C11orf96, ASPN, TINAGL1, TPH1, LAMC1, ASAH1, DBH, SYN1, LAMB2, PGLYRP1, ITIH4, MPP1, APOH, CHRDL1, CPN1, FABP4, PLXDC1, PSME1, SFRP2, C1QTNF4, INAFM2, PLOD3, AP2A1, CAPZA2, EGFLAM, CPN2, KPRP, PSMA6, RNF13, CPZ, SNX12, RPL7, KIT, SUSD5, PET117, CNTNAP3, ST13, PDGFA, HSPA6, ABI3BP, CRYZ, ADAM11, ESAM, SH3BGRL, SNCA, PPP3CA, SMOC1, SERPINA3, HS6ST2, TMED4, LINGO1, MGAT2, MDK, POFUT4, EFCAB14, OSTM1, PMCH, LINGO3, MFRP, TAFA2, ISM1, NAGA, PDXP, OLFM3, CDH23, PRDX1, MAPT, CD9, MYOC, PRDX6, LAMP1, KCNE5, MMP17, IQGAP1, ARSA, GNPTAB, HPCAL1, FIBIN, EPHB3, PECAM1, SEL1L, VAPB, C2, ARPC5L, CARTPT, ALAD, HAMP, VPS29, CTSZ, SBSPON, SEZ6L, SERPIND1, ADA, JCHAIN, DSG1, PGAM2, HLA-DPB1, ROBO1, SRPX, HCN2, PRND, EPHA6, IMMT, TMEM165, PTPRU, PDCD6IP, PCSK1N, ST6GAL1, RNASE10, SORT1, MYG1, CAPZA1, CBLN2, LY86, SERPINA1, C8B, PPIB, ADAMTS1, C4A, NRXN2, MEGF8, GSTM3, TXN, RNASE2, BMPR2, MILR1, CD302, MFGE8, ADM, NME1-NME2, PSMA1, NLGN4X, B3GAT1, IZUMO4, EHBP1L1, KLK10, MT3, PSMB5, SLIT2, IGFBPL1, UNC5D, WBP2, B3GALNT1, EPHB2, CTSC, CTSF, STC2, KRT78, TKT, PDIA6, RAN, BGN, TM9SF3, CDH4, CADPS, CDH20, BID, SEMA4C, IL27RA, LNPEP, B3GAT3, SOD1, ST3GAL5, VCAM1, SULF1, SCN3B, ST3GAL4, LRRC4C, PCOLCE, WARS1, PDE3A, ADGRL3, PLIN3, GALNT2, GALNT5, FRZB, BMP2, GALC, TNR, LCAT, PLS3, NPTX2, FAM3C, XXYLT1, TGFBR3, ST8SIA4, CHST8, SPARCL1, CDC50A, PRKCSH, PARK7, VSIG4, VAPA, PKD1, SERPINA10, CHST6, CLEC3B, FREM1, SYT1, CTSD, ADAM10, PLXNB2, LDLR, FAM20A, CALB2, GDF15, CD55, LRP12, CD109, F10, APP, FGFR1, HINT1, GAL3ST4, DLG4, ADAMTS8, AMY2B, GOT2, CSF1R, SCG3, IGLL5, TRH, BPNT2, SEMA6A, NOMO2, LPP, ECM1, APOA2, FAIM2, LAYN, LILRA3, GPC5, FCGR2A, APOE, OGFOD3, STX7, SORCS3, MT2A, MFAP2, TMEM130, CRYAB, HEXA, CADM3, FGFR2, OLFM1, GREM2, PDGFRL, TNC, L1CAM, ALDOC, NTNG1, NOTCH2, DPM3, CD320, NPTN, SFTPB, CTSB, CAND1, SLIT3, GSN, HSPG2, LGI3, PPP3R2, CNRIP1, COL21A1, VSNL1, LY96, RGMB, HABP2, PLA2G1B, GNPDA1, LEAP2, TAGLN3, B4GALT3, PRRT1, RMDN3, LOX, CXADR, PLSCR3, IAH1, NRGN, SIL1, PCDH9, BLMH, DPP3, EEF1G, ITIH5, ATG9A, COL18A1, HYOU1, MARCKS, ADCYAP1, PF4V1, TNXB, TENM1, SAA1, FSTL4, EPB41L2, LGI1, PRKACB, CGREF1, LAIR2, JAG1, YWHAZ, VCAN, CHAD, HS6ST1, BKGD, XCL2, ADAMTSL1, GRP, MRC2, NRXN3, VIP, ISLR, AARS1, LGMN, B4GALT5, FLNB, CLIC1, TNFRSF12A, BSG, PCDHGC4, BLVRB, GFRA3, PTPRK, B3GNT9, C9, DPEP2, TMEM132C, CASP14, MXRA8, SLC5A5, ITIH1, CAST, BST1, OLFM2, PIGR, GALNT4, CSTB, DBI, SLITRK3, CCDC126, LAMB1, DCC, UROD, GPR180, FCGR3A, DSCAML1, SPINK5, FLNC, SPINT2, AEBP1, MASP2, TMEFF2, MT1E, NUDC, SPART, MANEA, CLEC11A, CNP, NEGR1, CPPED1, CD200, TNFRSF19, MAN1C1, PTPRZ1, DNAJB11, ATP1B1, CSMD3, CNTFR, ADAM17, PLOD1, TOLLIP, DCN, SPON2, GLA, RAB4B, RNASE4, PRRG1, PXDN, CDH1, DEFA1, PFN2, PTPRC, SGCE, PCDHGA7, NDRG4, MFSD6, PILRA, LPL, GALNT17, CHADL, EPHB4, ST6GALNAC5, CRTAC1, ADAMTS13, H4C1, ASTN2, KAZALD1, SCUBE1, USP14, PLA2G2A, GSS, SLC39A12, CLSTN3, NDST4, KRT14, CFHR5, GCSH, LTBP3, ANGPTL2, CD47, POMGNT1, FRAS1, PPP2R1A, GASK1B, CAB39, PCMT1, SEMA3B, LTBP1, GOLM2, GASK1A, PAFAH1B3, HCRT, EXT1, CEMIP, CPM, NAXE, S100A4, GDI1, RBP1, TMEM132A, FZD1, OGN, TAC1, ADGRB2, OXT, FGG, RBP3, ENG, NRP1, SPOCK2, C1QL3, AP2A2, GSTO1, CSF2RA, PCDHGA3, NTS, CHID1, EMILIN2, PODN, SPTA1, DSCAM, CD248, TNFRSF1A, AGA, CYRIB, CACNA2D1, NCMAP, TPM3, FRRS1L, ITGB2, LMAN2, PRDX2, SF3A1, SDC3, CLSTN2, GRIA3, LASP1, APMAP, ART3, CYTL1, LAMA2, HYAL1, PDGFRA, UBE2NL, PRRT2, PTTG1IP, FKBP9, METRN, FBLN2, CD44, CD14, BTN2A2, IL6R, F5, C1S, ADPGK, CARHSP1, RAB14, PHPT1, TENM3, EPHB1, PPT1, LAMA5, SLC4A10, CLTC, CDH22, NPPA, HPX, CPVL, RAB39A, FNDC1, CHRDL2, NECTIN3, TMPRSS5, GPC6, CRIPTO3, CADM1, GGT7, FAM3B, LGALS3BP, PAPPA2, TTR, CLIC6, RFNG, LMTK3, LRP1B, PLXNA2, MESD, SCRG1, ICOSLG, GGCT, PCDHAC2, UBC, B4GALNT1, OPCML, DLK2, ALB, CCK, KCNJ9, TLN1, RELT, ME1, GFRA2, PGD, UGP2, ANGPTL7, WIF1, CEL, IGFBP7, HS6ST3, KREMEN1, MLEC, TMEM132E, PCDHGA4, CA4, PPBP, TPST2, NPY, PREP, NRN1, ITGA1, HGFAC, FAT3, NELL2, FLRT3, ANGPTL1, KITLG, CFHR1, TREM2, MPZL1, SELENOM, CD58, SEMA3D, PPIC, RECK, TNFRSF14, TPI1, AGT, PGM1, VCP, CDH12, AK1, EFNB3, HBD, PCYOX1, GSTM1, CHST10, MELTF, RXYLT1, BCAN, RTN4, SMPDL3A, F13A1, EXTL3, KIAA0319L, VSTM2A, CA3, SOD2, FCN3, CDH19, C8A, CHST14, MYH9, NPEPPS, GC, REG1A, DCBLD2, GUCA2A, PSMA4, PSAT1, ELN, COA3, DSTN, PROC, ARPC3, B3GNT8, TMEM59, MAP1B, IL18BP, CHGB, NEFM, CHI3L1, TCTN3, SDC4, EMC10, CD74, ENO1, CDH3, LY6H, PGLS, YWHAH, PSMB1, LRRTM2, IGL, FGF12, LRP4, VCL, AZGP1, ST6GALNAC2, B4GALNT4, SEMA6B, CA2, ADAM15, SEC23IP, APOF, KRT74, KLK6, SELENBP1, JAML, PRSS2, TWF2, C1QTNF5, CERS2, GNPTG, JAG2, PPP1R1B, FZD7, PCM1, NRG3, CDH7, BASP1, DNASE1, COL12A1, PZP, C4BPA, FGFR3, GPX3, SHBG, RELN, AGRN, GPIHBP1, SOD3, GRIA2, DDT, APRT, TWSG1, STMN3, PDGFB, UCHL1, EBI3, ANXA2, NSFL1C, NEO1, GNPDA2, COL16A1, LOXL3, NLGN3, FGB, DSC3, EMC1, PRSS23, NT5E, IL10RB, DGCR2, YWHAE, PTMS, LRP2, AKR1A1, CNTN2, GOLM1, PSAP, LY75, EDA2R, CRABP1, FUCA1, METAP2, C1R, SEMA6D, THSD7A, TSKU, EDIL3, PRDX3, SFRP4, SGSH, A2M, PAFAH1B1, TNFRSF21, STMN2, CLIC4, IGFALS, FLNA, LRP8, ST6GALNAC1, UFM1, AMBP, QSOX1, PROCR, RNH1, METRNL, ARPC2, NEDD8-MDP1, STX12, LRIG2, CHST7, UBE2D3, HSPB1, GALNT6, PLXNA4, GRM3, FKRP, MSTN, CAPN2, GINM1, DIPK1C, SMPD1, SST, PRL, SPOCK3, FXYD6, MAG, S100A11, CD83, COL14A1, NBR1, A4GALT, LRRN1, ATP2B2, COLEC12, NCR3LG1, CRH, HPR, INHBC, PCDH18, KLKB1, PCDHB9, ABHD14A-ACY1, FAM171A2, ERBB4, ACO1, KDR, HBB, STIM2, SERPINF2, RPS28, SNCB, PLD4, FBLN1, DNER, RIC3, ATP6AP1, QNG1, SPARC, CHIT1, NXPH3, SHISA6, KRT2, SCPEP1, SPP1, ARSB, DMKN, PPP1R14A, CACNA2D3, COL5A3, NCAM1, TIMP4, CX3CL1, MRPL33, FUCA2, SLC1A2, SNCG, PDGFC, RAP2A, CHST15, PKM, CDHR5, MSLN, RETREG2, CD163, PLXDC2, CALM3, PON3, PTPRD, NLGN1, ECRG4, BACE1, TPPP3, MBL2, CSRP1, CRELD2, AMY2A, BMP6, RAD23B, APOA1, GNG2, TMSB4X, NDRG3, PRELP, AP2B1, YKT6, PRSS3, RGN, IGFBP2, MEGF10, PITHD1, ST8SIA5, CCL18, PEBP1, SLC25A6, SCG2, FDPS, CYCS, CPD, DDB1, RGMA, ROR1, CRISPLD1, PVALB, TGM2, ULBP2, LYPD1, JUP, RAB4A, ENO2, FCGBP, PLA2R1, IGF2, VAMP2, CSMD2, BOC, VIT, IGFBP4, COL6A1, SUN2
Column: 12014_2024_9507_MOESM2_ESM.xlsx-Batch6-Gene_Symbol

Paper: PMC11437921 (part 6 of 14)
